Source: Rummagene, which extracts columns of genes from supplementary tables. Genes are given as human symbols even where the study used another organism, and not in the table's order.

Genes (7): AKT1, CASP3, CXCL8, EGFR, IL6, MMP9, TP53
Column: medi-103-e35529.nxml-Table_3-Key_targets; medi-103-e35529.nxml-Table_4-Items

Genes (374): ABCB1, ABCC1, ABCC4, ABCG2, ACACA, ACHE, ACP3, ADORA1, ADORA2A, ADORA3, ADRA1A, ADRA1B, ADRB2, AHR, AHSA1, AKR1A1, AKR1B1, AKR1B10, AKR1C1, AKR1C2, AKR1C3, AKR1C4, AKT1, ALDH2, ALK, ALOX12, ALOX15, ALOX5, AMY1A, AMY1B, AMY1C, APEX1, APP, AR, ARG1, AURKB, AVPR2, AXL, BACE1, BAX, BCHE, BCL2, BCL2L1, BIRC5, BLM, BRAF, CA1, CA12, CA13, CA14, CA2, CA3, CA4, CA5A, CA5B, CA6, CA7, CA9, CALM1, CALM2, CALM3, CAMK2B, CASP3, CASP8, CASP9, CAV1, CBR1, CCL2, CCNB1, CCNB3, CCND1, CCR4, CD38, CD40LG, CDC25A, CDC25B, CDK1, CDK2, CDK5R1, CDK6, CDKN1A, CES2, CFTR, CHEK1, CHEK2, CHRM1, CHRM2, CHRM3, CHRM4, CHRNA2, CHUK, CLDN4, CLK1, CLK3, CRP, CSNK1G2, CSNK2A1, CSNK2A2, CSNK2A3, CSNK2B, CTSD, CXCL10, CXCL11, CXCL2, CXCL8, CXCR1, CYP17A1, CYP19A1, CYP1A1, CYP1A2, CYP1B1, CYP2C19, CYP2C8, CYP2C9, CYP2D6, CYP3A4, CYP51A1, DAPK1, DCAF5, DHCR7, DIO1, DIRAS1, DPP4, DRD1, DRD2, DRD4, DUOX2, E2F1, E2F2, EGF, EGFR, EIF6, ELANE, ELAVL1, ELAVL3, ELK1, EPHX2, ERBB2, ERBB3, ESR1, ESR2, ESRRA, EZH2, F2, F3, F7, FASLG, FASN, FDFT1, FGF22, FLT3, FOS, G6PD, GAA, GABRA1, GFER, GJA1, GLO1, GLRA1, GPR35, GRK6, GSK3A, GSK3B, GSTM1, GSTM2, GSTP1, HAS2, HIF1A, HIF1AN, HK2, HMGCR, HMOX1, HPGD, HSD11B1, HSD11B2, HSD17B1, HSD17B2, HSF1, HSP90AB1, HSP90B1, HSPB1, ICAM1, IFNG, IGF1R, IGF2, IGFBP3, IKBKB, IL10, IL1A, IL1B, IL2, IL6, INSR, IP6K2, IPMK, IRF1, JUN, KCNA5, KCND3, KCNE1, KCNH2, KCNQ1, KDM1A, KDM4E, KDR, KIT, LCK, MAOA, MAOB, MAP2, MAPK1, MAPK11, MAPK12, MAPK13, MAPK14, MAPK8, MAPK9, MAPT, MCL1, MET, MGAM, MGAM2, MMP1, MMP12, MMP13, MMP2, MMP3, MMP9, MPG, MPHOSPH8, MPO, MYC, MYLK, NAE1, NCF1, NCOA1, NCOA2, NEK2, NEK6, NFE2L2, NFKB1, NFKB2, NFKBIA, NKX3-1, NOS2, NOS3, NOX4, NPC1, NPC1L1, NPEPPS, NR0B1, NR1H2, NR1H3, NR1I2, NR1I3, NR3C1, NR3C2, NR5A1, NTRK2, NUAK1, ODC1, OPRD1, OPRM1, PARP1, PCOLCE, PDE3A, PFKFB3, PGR, PIK3CA, PIK3CG, PIK3R1, PIM1, PKN1, PLA2G1B, PLA2G2A, PLAT, PLAU, PLG, PLK1, POLB, POLH, POLI, POLK, PON1, POR, PPARA, PPARD, PPARG, PREP, PRKAA1, PRKAA2, PRKAB1, PRKAB2, PRKAG1, PRKAG2, PRKAG3, PRKCA, PRKCB, PRSS1, PRSS2, PRSS3, PSMB5, PSMD3, PTGER1, PTGER2, PTGER3, PTGS1, PTGS2, PTK2, PTPN1, PTPN6, PTPRS, PYGL, RAB9A, RAF1, RASA1, RASSF1, RB1, RELA, RNASEH1, RORA, RORC, RUNX1T1, RUNX2, RXRA, SCN5A, SELE, SENP6, SENP7, SENP8, SERPINA6, SERPINE1, SHBG, SHH, SI, SIGMAR1, SIRT1, SLC22A12, SLC2A2, SLC2A4, SLC6A2, SLC6A4, SMAD3, SMARCA2, SNCA, SPP1, SQLE, SRC, SREBF2, ST6GAL1, STAT1, STK16, SYK, TAS2R31, TERT, THBD, TNF, TNFRSF10B, TNKS, TNKS2, TOP1, TOP2A, TP53, TRPC5, TTR, TYR, UGT2B7, VCAM1, VDR, VEGFA, XDH, YAP1, YES1, YWHAB
Column: medi-103-e35529-s001.xlsx-Table_S1-The_predicted_targets_of_Trollius_Chinensis

Genes (373): ABCB1, ABCC1, ABCC4, ABCG2, ACACA, ACHE, ACP3, ADORA1, ADORA2A, ADORA3, ADRA1A, ADRA1B, ADRB2, AHR, AHSA1, AKR1A1, AKR1B1, AKR1B10, AKR1C1, AKR1C2, AKR1C3, AKR1C4, AKT1, ALDH2, ALK, ALOX12, ALOX15, ALOX5, AMY1A, AMY1B, AMY1C, APEX1, APP, AR, ARG1, AURKB, AVPR2, AXL, BACE1, BAX, BCHE, BCL2, BCL2L1, BIRC5, BLM, BRAF, CA1, CA12, CA13, CA14, CA2, CA3, CA4, CA5A, CA5B, CA6, CA7, CA9, CALM1, CALM2, CALM3, CAMK2B, CASP3, CASP8, CASP9, CAV1, CBR1, CCL2, CCNB1, CCNB3, CCND1, CCR4, CD38, CD40LG, CDC25A, CDC25B, CDK1, CDK2, CDK5R1, CDK6, CDKN1A, CES2, CFTR, CHEK1, CHEK2, CHRM1, CHRM2, CHRM3, CHRM4, CHRNA2, CHUK, CLDN4, CLK1, CLK3, CRP, CSNK1G2, CSNK2A1, CSNK2A2, CSNK2B, CTSD, CXCL10, CXCL11, CXCL2, CXCL8, CXCR1, CYP17A1, CYP19A1, CYP1A1, CYP1A2, CYP1B1, CYP2C19, CYP2C8, CYP2C9, CYP2D6, CYP3A4, CYP51A1, DAPK1, DCAF5, DHCR7, DIO1, DIRAS1, DPP4, DRD1, DRD2, DRD4, DUOX2, E2F1, E2F2, EGF, EGFR, EIF6, ELANE, ELAVL1, ELAVL3, ELK1, EPHX2, ERBB2, ERBB3, ESR1, ESR2, ESRRA, EZH2, F2, F3, F7, FASLG, FASN, FDFT1, FGF22, FLT3, FOS, G6PD, GAA, GABRA1, GFER, GJA1, GLO1, GLRA1, GPR35, GRK6, GSK3A, GSK3B, GSTM1, GSTM2, GSTP1, HAS2, HIF1A, HIF1AN, HK2, HMGCR, HMOX1, HPGD, HSD11B1, HSD11B2, HSD17B1, HSD17B2, HSF1, HSP90AB1, HSP90B1, HSPB1, ICAM1, IFNG, IGF1R, IGF2, IGFBP3, IKBKB, IL10, IL1A, IL1B, IL2, IL6, INSR, IP6K2, IPMK, IRF1, JUN, KCNA5, KCND3, KCNE1, KCNH2, KCNQ1, KDM1A, KDM4E, KDR, KIT, LCK, MAOA, MAOB, MAP2, MAPK1, MAPK10, MAPK11, MAPK12, MAPK13, MAPK14, MAPK8, MAPK9, MAPT, MCL1, MET, MGAM, MMP1, MMP12, MMP13, MMP2, MMP3, MMP9, MPG, MPHOSPH8, MPO, MYC, MYLK, NAE1, NCF1, NCOA1, NCOA2, NEK2, NEK6, NFE2L2, NFKB1, NFKB2, NFKBIA, NKX3-1, NOS2, NOS3, NOX4, NPC1, NPC1L1, NPEPPS, NR0B1, NR1H2, NR1H3, NR1I2, NR1I3, NR3C1, NR3C2, NR5A1, NTRK2, NUAK1, ODC1, OPRD1, OPRM1, PARP1, PCOLCE, PDE3A, PFKFB3, PGR, PIK3CA, PIK3CG, PIK3R1, PIM1, PKN1, PLA2G1B, PLA2G2A, PLAT, PLAU, PLG, PLK1, POLB, POLH, POLI, POLK, PON1, POR, PPARA, PPARD, PPARG, PREP, PRKAA1, PRKAA2, PRKAB1, PRKAB2, PRKAG1, PRKAG2, PRKAG3, PRKCA, PRKCB, PRSS1, PRSS2, PRSS3, PSMB5, PSMD3, PTGER1, PTGER2, PTGER3, PTGS1, PTGS2, PTK2, PTPN1, PTPN6, PTPRS, PYGL, RAB9A, RAF1, RASA1, RASSF1, RB1, RELA, RNASEH1, RORA, RORC, RUNX1T1, RUNX2, RXRA, SCN5A, SELE, SENP6, SENP7, SENP8, SERPINA6, SERPINE1, SHBG, SHH, SI, SIGMAR1, SIRT1, SLC22A12, SLC2A2, SLC2A4, SLC6A2, SLC6A4, SMAD3, SMARCA2, SNCA, SPP1, SQLE, SRC, SREBF2, ST6GAL1, STAT1, STK16, SYK, TAS2R31, TERT, THBD, TNF, TNFRSF10B, TNKS, TNKS2, TOP1, TOP2A, TP53, TRPC5, TTR, TYR, UGT2B7, VCAM1, VDR, VEGFA, XDH, YAP1, YES1, YWHAB
Column: medi-103-e35529-s001.xlsx-Table_S2-The_compound-target_network

Genes (645): ABCA3, ABCB1, ACE, ACE2, ACTA1, ACTB, ACTC1, ADA, ADA2, ADCYAP1R1, ADNP, ADRB2, AGBL2, AGTR1, AICDA, AKT1, ALB, ALG12, ALPL, ALS2, APC, APOE, AQP4, ARCN1, ARID1A, ARID1B, ARSB, ASAH1, ASXL1, ATAD3A, ATM, ATP1A2, ATRX, ATXN2, B2M, BCL2, BCR, BCS1L, BDNF, BLM, BMP4, BNC2, BPIFA1, BRAF, BRCA1, BRCA2, BRD4, BRIP1, BSCL2, BTK, C3, C4A, C9orf72, CALCA, CAP1, CAPN3, CARD9, CARMIL2, CASP3, CASP8, CAV1, CBLIF, CC2D2A, CCDC39, CCDC40, CCL11, CCL2, CCL3, CCL5, CCND1, CCNO, CCR5, CCR6, CD14, CD19, CD209, CD274, CD3D, CD4, CD40, CD40LG, CD46, CD55, CD79A, CD81, CD8A, CDC42, CDH1, CDKN2A, CEACAM3, CEACAM6, CEP290, CFAP221, CFAP298, CFAP298-TCP10L, CFAP300, CFAP410, CFH, CFI, CFTR, CHAT, CHCHD10, CHD7, CHEK2, CHMP2B, CHRM3, CIITA, CLCN6, CLEC4M, CLEC7A, COG4, COL1A1, COL2A1, COL4A5, COL6A2, COL6A3, COMT, COX5A, COX6B1, CPLANE1, CPT2, CR2, CREBBP, CRP, CSF2, CSF3, CTLA4, CTNNB1, CX3CR1, CXCL10, CXCL12, CXCL8, CXCR1, CXCR4, CYBA, CYBB, CYBC1, CYP2C19, CYP3A4, DCC, DCLRE1C, DCTN1, DEFA1, DEFA1B, DEFB1, DEFB4A, DES, DMD, DNAAF1, DNAAF11, DNAAF19, DNAAF2, DNAAF3, DNAAF4, DNAAF5, DNAAF6, DNAH1, DNAH11, DNAH5, DNAH8, DNAH9, DNAI1, DNAI2, DNAJB13, DNAL1, DNM2, DNMT3B, DOCK8, DPP4, DRC1, DRC2, DRC4, DSG1, DSP, DSTYK, DUSP2, DYNC2H1, DYNC2I2, EBF3, EDN1, EDNRA, EFEMP2, EGF, EGFR, EIF2AK2, ELANE, ELN, ENG, EP300, EPG5, EPHB2, ERBB2, ERBB4, ERCC2, ERCC6, EXT1, F2, F5, FADD, FANCI, FAS, FASLG, FBLN5, FBN1, FCGR2A, FCGR3A, FCN3, FGF10, FGF8, FGFR1, FGFR2, FGFR3, FHL1, FIG4, FKRP, FLNA, FLNB, FLNC, FN1, FOXJ1, FOXN1, FOXP1, FOXP3, FOXRED1, FRAS1, FREM2, FUS, FUZ, G6PD, GAA, GALC, GALNS, GARS1, GAS2L2, GATA1, GATA2, GATA3, GATA4, GATA6, GBA1, GCLC, GDNF, GJA1, GJB2, GLB1, GLE1, GLI2, GLI3, GLS, GNPTAB, GPI, GPT, GSTM1, GSTM3, GUSB, H2AC18, HACD1, HBB, HFE, HGSNAT, HIF1A, HLA-A, HLA-B, HLA-C, HLA-DPA1, HLA-DPB1, HLA-DQA1, HLA-DQB1, HLA-DRB1, HMOX1, HNF1B, HNRNPA1, HRAS, HSPD1, HYDIN, ICAM1, IDS, IDUA, IFIH1, IFNA1, IFNAR2, IFNB1, IFNG, IFNGR1, IGF1, IGHMBP2, IKBKB, IKBKG, IKZF1, IL10, IL10RA, IL12B, IL12RB1, IL13, IL17A, IL17B, IL17F, IL17RA, IL18, IL1A, IL1B, IL1R1, IL1RN, IL2, IL20, IL21, IL21R, IL23R, IL2RA, IL2RB, IL2RG, IL4, IL4R, IL5, IL6, IL6R, IL6ST, IL7, IL7R, INPP5E, INS, IRAK4, IRF1, IRF3, IRF5, IRF7, IRF8, ISG15, ITGB2, ITGB3, IVNS1ABP, JAK2, JAK3, JUN, KIR3DL1, KIT, KLF6, KRAS, KRT14, LACTB, LAMA2, LAMA3, LAMB3, LAMC2, LCN2, LEP, LEPR, LIFR, LIG4, LMNA, LMNB1, LMOD3, LNPEP, LRBA, LRRC56, LTA, LTF, LYZ, MAGT1, MAN2B1, MAP2K1, MAPK1, MAPT, MATR3, MBL2, MCIDAS, MDM2, MECP2, MEFV, MEGF10, MET, MFN2, MIF, MLH1, MMP1, MMP2, MMP9, MPO, MPZ, MS4A1, MSH2, MSH3, MSH6, MSN, MT-ATP6, MT-CO1, MT-CO2, MT-CO3, MT-CYB, MT-ND1, MT-ND2, MT-ND3, MT-ND4, MT-ND5, MT-ND6, MTHFR, MTM1, MTOR, MUC1, MUC5AC, MUC5B, MYC, MYCN, MYD88, MYH11, MYH7, MYOD1, NAGLU, NBN, NCF1, NCF2, NCF4, NDUFA13, NDUFAF2, NDUFS1, NDUFS2, NDUFS4, NDUFS7, NDUFS8, NDUFV1, NEB, NECTIN1, NEK1, NEK10, NEU1, NF1, NFE2L2, NFIA, NFKB1, NFKB2, NFKBIA, NKX2-1, NKX2-5, NLRP1, NLRP3, NME8, NOD2, NOS2, NOTCH1, NOTCH2, NPC1, NPM1, NRAS, NUP214, ODAD1, ODAD2, ODAD3, ODAD4, OFD1, OPTN, PAX2, PBX1, PDGFRA, PEPD, PGM3, PIK3CA, PIK3CD, PIK3R1, PKD1, PKD2, PKHD1, PLEC, PLG, PLP1, PML, PMP22, PMS2, PNP, POLG, POLR1C, POLR3A, PON1, PPARG, PPARGC1A, PRF1, PRKAR1B, PRKCD, PRKDC, PRPS1, PRTN3, PSMB8, PSMG1, PTCH1, PTEN, PTGS2, PTPN11, PTPN22, PTPRC, PURA, RAC1, RAC2, RAD51, RAG1, RAG2, RALGAPA1, RANBP2, RB1, REN, RET, RFX5, RFXANK, RFXAP, RIGI, RIPK1, RNASE3, RPGR, RRM1, RSPH1, RSPH3, RSPH4A, RSPH9, RYR1, SAMD9, SARS1, SARS2, SBDS, SCGB1A1, SCNN1A, SCNN1B, SCNN1G, SCO2, SDHA, SDHB, SDHC, SDHD, SELE, SELENON, SERPINA1, SERPINA3, SERPINB6, SERPINE1, SETX, SFTPA1, SFTPA2, SFTPB, SFTPC, SFTPD, SGSH, SH2D1A, SHH, SIGLEC1, SLC11A1, SLC17A5, SLC2A1, SLC35C1, SLC52A2, SLC52A3, SLC9A3, SLPI, SMAD4, SMARCA2, SMARCA4, SMARCB1, SMARCC2, SMARCE1, SMN1, SMPD1, SMS, SOD1, SORBS1, SOX11, SOX4, SOX9, SPAG1, SPEF2, SPG11, SPG7, SPP1, SQSTM1, SREBF1, STAT1, STAT2, STAT3, STK11, STK36, STK4, STX1A, SURF1, SYK, TAMM41, TAP1, TAP2, TAPBP, TARDBP, TAS2R14, TAS2R38, TBK1, TBX1, TBX18, TBX5, TCIRG1, TERT, TET2, TF, TFRC, TGFB1, TGFB2, TGFBR2, THBD, TICAM1, TK2, TLR1, TLR2, TLR3, TLR4, TLR5, TLR7, TLR9, TNF, TNFRSF13B, TNFRSF13C, TNFRSF1A, TNPO3, TONSL, TP53, TP63, TPM2, TPP2, TRAF3, TRPS1, TRPV4, TSC1, TSC2, TTC12, TTC14, TTN, TTR, TYK2, UBE3B, UBQLN2, VANGL1, VAPB, VCP, VDR, VEGFA, WAS, WDR19, WDR35, WFS1, WIPF1, WT1, XIAP, ZAP70, ZMYND10, ZNF341
Column: medi-103-e35529-s001.xlsx-Table_S3-The_Upper_Respiratory_Tract_Infection_associated_targets

Genes (81): ABCB1, ADRB2, AKT1, BCL2, BLM, BRAF, CASP3, CASP8, CAV1, CCL2, CCND1, CD40LG, CFTR, CHEK2, CHRM3, CRP, CXCL10, CXCL8, CXCR1, CYP2C19, CYP3A4, DPP4, EGF, EGFR, ELANE, ERBB2, F2, FASLG, G6PD, GAA, GJA1, GSTM1, HIF1A, HMOX1, ICAM1, IFNG, IKBKB, IL10, IL1A, IL1B, IL2, IL6, IRF1, JUN, KIT, MAPK1, MAPT, MET, MMP1, MMP2, MMP9, MPO, MYC, NCF1, NFE2L2, NFKB1, NFKB2, NFKBIA, NOS2, NPC1, PIK3CA, PIK3R1, PLG, PON1, PPARG, PTGS2, RB1, SELE, SERPINE1, SHH, SMARCA2, SPP1, STAT1, SYK, TERT, THBD, TNF, TP53, TTR, VDR, VEGFA
Column: medi-103-e35529-s001.xlsx-Table_S4-The_81_common_targets_between_the_Upper_Respiratory_Tract_Infection_related_targets_and_the_predicted_Trollius_Chinensis_targets; medi-103-e35529-s001.xlsx-Table_S5-The_Trollius_Chinensis_acting_on_URTI_target_network

Genes (80): ABCB1, ADRB2, AKT1, BCL2, BLM, BRAF, CASP3, CASP8, CAV1, CCL2, CCND1, CD40LG, CFTR, CHEK2, CHRM3, CRP, CXCL10, CXCL8, CXCR1, CYP2C19, CYP3A4, DPP4, EGF, EGFR, ELANE, ERBB2, F2, FASLG, G6PD, GJA1, GSTM1, HIF1A, HMOX1, ICAM1, IFNG, IKBKB, IL10, IL1A, IL1B, IL2, IL6, IRF1, JUN, KIT, MAPK1, MAPT, MET, MMP1, MMP2, MMP9, MPO, MYC, NCF1, NFE2L2, NFKB1, NFKB2, NFKBIA, NOS2, NPC1, PIK3CA, PIK3R1, PLG, PON1, PPARG, PTGS2, RB1, SELE, SERPINE1, SHH, SMARCA2, SPP1, STAT1, SYK, TERT, THBD, TNF, TP53, TTR, VDR, VEGFA
Column: medi-103-e35529-s001.xlsx-Table_S6-PPI_network

Genes (53): AKT1, BCL2, BRAF, CASP3, CASP8, CAV1, CCL2, CCND1, CD40LG, CXCL10, CXCL8, EGF, EGFR, ERBB2, FASLG, GSTM1, HIF1A, HMOX1, ICAM1, IFNG, IKBKB, IL10, IL1A, IL1B, IL2, IL6, IRF1, JUN, MAPK1, MMP1, MMP2, MMP9, MYC, NCF1, NFE2L2, NFKB1, NFKB2, NFKBIA, NOS2, PIK3CA, PIK3R1, PLG, PPARG, PTGS2, RB1, SELE, SERPINE1, STAT1, SYK, THBD, TNF, TP53, VEGFA
Column: medi-103-e35529-s001.xlsx-Table_S8-Pathway-target_network_the_top_15_KEGG_pathways_and_their_corresponding_targets

Paper: PMC11383270
